Paper: PMC8912902
Source: Rummagene, which extracts columns of genes from supplementary tables. Genes are given as human symbols even where the study used another organism, and not in the table's order.

Column: pcbi.1009868.s003.xlsx-Sheet1-Unnamed_2; pcbi.1009868.s003.xlsx-Sheet1-Unnamed_3
Caption: **S1 Table**  RNA-Seq data features of the reference genes shortlisted from the sequencing data of WT vs TREM2KO iPSC microglia.(XLSX)  Click here for additional data file
Genes (10): CNBP APIP FOXK1 CCNT2 MRPL37 USP5 ANXA7 PPP1R10 DDX42 KIF13A
